Source: Rummagene, which extracts columns of genes from supplementary tables. Genes are given as human symbols even where the study used another organism, and not in the table's order.

Genes (6): ALB BRD2 PLOD1 PRL TBXT TG
Column: main.nxml-Table_4-Unnamed_0

Paper: PMC12630021
